Gene lists read by software from the paper's tables and supplementary files (Rummagene). Names were converted to human gene symbols, whatever the organism studied; row order is not kept.

Genes (150): AAR2, ACSM3, ADA, ADAMTS2, ADTRP, AGAP3, AHCY, ALDH6A1, ANAPC11, ARFGAP1, ATOH1, BCAS1, BOP1, CCDC3, CCL28, CCNQ, CD34, CDK5RAP1, CLCA1, CLCN2, COL1A1, COL1A2, COL4A1, COL4A2, COL7A1, COL8A1, COMTD1, COPRS, COPS7B, COX7A1, CRYM, CSRP2, CST9L, CTHRC1, CTNNBL1, CTSK, DNMT1, DSG2, DUS1L, DYNLRB1, EFEMP2, EIF3B, EIF6, EREG, FAM3D, FAM50A, FASN, FBN1, FCGBP, FN1, FOXM1, FTSJ1, GATA6, GINS2, GINS3, GSS, GTF2IRD1, GZMB, H2AZ2, HCFC1, HRAS, HSD17B10, HTRA1, HTRA3, IRF3, LIG1, LIMA1, LRP3, LRRC27, LSM4, LSM7, MCM2, MCM7, METTL22, MLPH, MORC2, MRAP2, MRC2, MXRA8, NCOA5, NCOA6, NELFCD, NKD2, NNMT, NR3C2, NTN4, NUDT1, NUP210, OLFML2B, OR5B2, PAFAH2, PDPN, PDRG1, PEPD, PGCKA1, PGS1, PHF19, PIGU, PLAU, PLEKHA4, PLK1, PPP1R14B, PPP1R36, PRPF19, PRR14, PSMA7, PVR, PXDN, RAB20, RALY, RETSAT, ROMO1, SH3GL1, SLC25A25, SLC39A13, SLC40A1, SLC44A3, SLC5A6, SMIM14, SMPD4, SNAI1, SNRNP70, SNRPA, SNRPG, SPARC, SRM, SRPX2, SSBP4, SSTR1, ST6GALNAC1, STMN3, SULF2, SUV39H1, TEAD4, TGIF2, THY1, TMEM132A, TPM2, TPX2, TXLNA, TXNIP, UBE2C, UBE2S, UBE2T, UBTD1, VAT1, VSIG2, WDR4, YTHDF1, ZNF598
Column: 1471-2407-8-314-S1.xls-sup_table1a-HGNCsymbol
Caption: over the subsequent tumor stages (A/A- A/C- AC/C- C/C- C/C(N+)) ("progression genes", Additional file **1**)  Additional file 1Supplementary Tables. Table 1 contains the data of the Limma analysis for comparison of the different tumor groups (a) and the "progression" analysis (b). Supplementary Table 2 contains p-values for genes of the progression analysis on chromosome comparisons. Supplementary Table 3 contains the differentially expressed genes for the six genomic regions of interest  Click here for file

Genes (162): AAR2, ACSM3, ADA, ADAMTS2, ADTRP, AEBP1, AHCY, ALDH6A1, ANAPC11, ARFGAP1, BCAS1, BMERB1, BOP1, CARM1, CARS1, CAVIN3, CCDC3, CCL28, CD34, CDK5RAP1, CERCAM, CLCA1, CLEC11A, CMTM3, COL11A1, COL1A1, COL1A2, COL3A1, COL4A1, COL4A2, COL5A1, COL7A1, COL8A1, COX7A1, CSRP2, CTHRC1, CTNNBL1, CTSK, CYTH3, DNMT1, DYNLRB1, EFEMP2, EIF3B, EIF6, EMILIN1, FAM3D, FAM50A, FASN, FBLN1, FBLN2, FBN1, FCGBP, FN1, FOXN2, FSTL1, FTSJ1, FUT8, FYCO1, G6PD, GATA6, GNG4, GPA33, GRINA, GSS, GUCY1A1, GZMB, HCFC1, HRAS, HSD17B10, HSPB2, HTRA1, HTRA3, IGFBP5, IGFBP7, IL34, ISLR, ITGA5, LGALS1, LIMA1, LOXL2, LRP3, LSM4, LTBP2, MCM7, MFGE8, MLPH, MMP2, MORC2, MRAP2, MRC2, MXRA5, MXRA8, MYBL2, NCOA5, NCOA6, NFKBIE, NNMT, NR3C2, NUDT1, OLFML2B, OR5B2, PCOLCE, PDLIM2, PDPN, PGCKA1, PIGU, PLAU, PLEKHA4, PLEKHO2, PLK1, PRAF2, PRPF19, PRR14, PSMA7, PXDN, RAB20, RAE1, RALY, RCN3, ROMO1, SACK1D, SERPINH1, SETD1A, SH3GL1, SHISA4, SLC39A13, SLC40A1, SLC44A3, SLC5A6, SMPD4, SNAI1, SPARC, SRM, SRPX2, SSBP4, SSTR1, ST6GALNAC1, STMN3, SULF2, SUSD3, SUV39H1, SYDE1, TAGLN, TALDO1, TC2N, TGIF2, THY1, TIMP3, TMEM132A, TMEM204, TNC, TPM2, TXLNA, UBE2C, UBE2S, UBE2V1, UBTD1, VAT1, VAV2, WDR4, YWHAB, ZNF552
Column: 1471-2407-8-314-S1.xls-sup_table1b-HGNCsymbol

Genes (29): ARFGAP1, BCL2, BCL2L1, BMP7, BRCA2, CD34, COL4A1, COL4A2, CTHRC1, CTSK, DCC, EXO1, GATA6, GNG4, GPA33, GRINA, MUC1, MYC, OLFML2B, PSMA7, RAB20, RALY, RB1, SHISA4, SMAD4, SNAI1, TGFB2, TGIF2, UBE2C
Column: 1471-2407-8-314-S1.xls-Sup_table2-a_Genes_from_the_progression_analysis

Genes (163): ABHD3, ADA, ADAR, ADCK5, ADORA2B, ADPRM, AGO2, AKAP11, ALDH3A1, ALDH3A2, ANKRD10, ARFGAP1, ARHGEF7, ATP11A, BCL2, BCL9, BOP1, BPI, C18orf21, CAB39L, CCDC178, CCDC68, CCDC70, CDK5RAP1, CLEC10A, COL4A1, COL4A2, COPS3, CPAP, CPB2, CPSF1, CTHRC1, CTSK, CYB5D2, DACH1, DDX27, DNTTIP1, DPYS, DSC2, DSG2, DYM, DYNLRB1, EDNRB, EEF1D, EFNA1, EIF6, ELP2, EXOSC4, F10, FCRL3, FECH, FITM2, FMO3, GALNT1, GCSAML, GGT6, GNG4, GPALPP1, GRINA, GSS, GTF3A, HAUS1, HDHD2, IER3IP1, IFI16, IMPACT, INAVA, ISG20L2, ITPKB, KCTD1, KIF26B, KIFC2, KLHL1, LAMA3, LAPTM4B, LNX2, LY6E, MALT1, MAP2K4, MARK1, ME2, METTL13, MRPL55, MSC, MYO5B, NAA16, NALCN, NAPRT, NARS1, NDUFB9, NEK3, NELFCD, NES, NEURL2, NUAK2, OLFML2B, OR1A1, OSBPL1A, OTUD7B, PABPC1L, PDRG1, PHACTR3, PIGU, PKP1, PLEC, PLEKHA6, PLTP, POP1, POSTN, PPOX, PPP1R12B, PSMA7, PSPC1, PTDSS1, PYCR3, RABEP1, RAE1, RALY, RBBP8, RECQL4, RHPN1, RILP, RIOK3, RNF138, RPL21, RRS1, RUBCNL, RUSC1, S100A2, SCAMP3, SCNM1, SCRIB, SELP, SERPINB8, SLAIN1, SLC39A4, SMAD2, SNAP47, SOX1, SPACA7, SQLE, STMN3, SULF2, SYT14, TGIF2, THEM6, TIGD5, TMEM102, TMEM63A, TNFRSF11A, TNN, TNNC2, TRAPPC8, TRIM11, TRPC4, TTC19, TUBB1, TXNL1, UBE2C, UBE2G1, VPS4B, ZNF706, ZP4
Column: 1471-2407-8-314-S1.xls-sup_table3-Unnamed_2

Paper: PMC2584339
